Gene lists read by software from the paper's tables and supplementary files (Rummagene). Names were converted to human gene symbols, whatever the organism studied; row order is not kept.

Genes (150): ACE, ACVR2A, ADCY1, ADORA2B, AFAP1L2, AGRN, AICDA, AK5, AKAP5, APOD, APOE, AQP3, BAMBI, BCAP31, BCL11B, BCL6B, BMP4, CA2, CADM1, CCL3, CCL4, CCNG2, CCR1, CCR2, CCR7, CD200, CD24, CD300A, CD38, CD86, CFH, CHKA, CSF3R, CST3, CTDSPL, CX3CR1, CYP1B1, DAB2, DOCK1, DST, EIF4A3, ELK1, EMP1, EPAS1, ERN1, ESR1, F2R, FCER1G, FGF2, FGR, FOXP3, GAB1, GNLY, GRB10, GSTM1, HES1, HLA-A, HLA-G, HNF1B, HOPX, HSPA6, HSPB1, IER3, IGFBP2, IGFBP3, IKZF2, IL17A, IL17F, IL18, IL21, IL3, IL4, IL5, IL6R, IL7, IL9, IRAK1, IRAK3, IRS1, ITGA6, ITGB3, JAG1, JAK2, JUP, KIT, KLF2, KLF5, LAPTM4B, LAX1, LDOC1, LGALS3, LGALS3BP, LIF, LIMS1, LMNA, LY9, MED14, MTSS1, MX1, NACC1, NKRF, NR1D1, NR4A1, NR4A2, NRN1, NTN4, NTRK1, P2RX7, PLAC8, PLPP1, PPFIA3, PTGDR2, PTGIS, PTGS2, PTPRK, RASSF8, RGS16, RGS18, RIPK2, RORC, RXRA, S100A4, S100P, SMAD1, SNAI1, SNCA, SOX4, SPHK1, STX1B, STX8, STYK1, SYNM, TCF7, TCF7L2, TFPI, TGM2, TLR2, TLR3, TNFRSF8, TNFRSF9, TNFSF11, TNFSF13B, TRADD, TRIB2, TSC22D3, TWIST1, USP18, XDH, ZBTB16, ZNF528
Column: JEM_20211118_TableS2.xlsx-RNAseq-Fig_S2d-RNAseq-Cell_survival

Genes (61): AIF1, APOD, APOE, AQP3, BCL11B, CCL22, CCL25, CCL3, CCL4, CCR1, CCR2, CCR6, CCR7, CCR8, CD200, CD86, CX3CR1, CXCL13, FOXP3, GNLY, HLA-A, HLA-G, IL17A, IL18, IL21, IL4, IL5, IL7, ITGA1, ITGA6, ITGB3, JAK2, KLF2, LAYN, LGALS3, LRCH1, LTB, LTBR, LTK, MAP4K3, NR1H3, NR4A1, P2RX7, PLEC, PTGDR2, PTGS2, RGS16, RIGI, RORC, S100A4, S1PR5, SELP, SERPINE2, SPINT2, STING1, TGM2, TLR2, TNFRSF21, TNFRSF8, TNFRSF9, TNFSF13B
Column: JEM_20211118_TableS2.xlsx-RNAseq-Fig_S2d-RNAseq-Lymphocyte_migration

Genes (137): ACE, ACVR2A, ADCY1, AFAP1L2, AGRN, AICDA, AK5, AKAP5, APOD, APOE, AQP3, BCAP31, BCL11B, BCL6B, BMP4, CA2, CADM1, CCL3, CCL4, CCR1, CCR2, CCR7, CD200, CD24, CD300A, CD38, CD86, CHKA, CST3, CTDSPL, CX3CR1, CYP1B1, DAB2, DOCK1, DST, EIF4A3, ELK1, EPAS1, ERN1, ESR1, F2R, FCER1G, FGF2, FGR, FOXP3, GAB1, GNLY, GSTM1, HES1, HLA-A, HLA-G, HNF1B, HOPX, HSPA6, HSPB1, IER3, IGFBP2, IGFBP3, IKZF2, IL17A, IL17F, IL18, IL21, IL3, IL4, IL5, IL6R, IL7, IL9, IRAK1, ITGA6, ITGB3, JAG1, JAK2, KIT, KLF2, KLF5, LAX1, LDOC1, LGALS3, LGALS3BP, LIF, LIMS1, LMNA, LY9, MED14, MTSS1, MX1, NACC1, NKRF, NR1D1, NR4A1, NR4A2, NRN1, NTN4, NTRK1, P2RX7, PLAC8, PLPP1, PPFIA3, PTGDR2, PTGIS, PTGS2, PTPRK, RASSF8, RGS16, RGS18, RIPK2, RORC, RXRA, S100A4, S100P, SNAI1, SNCA, SPHK1, STX1B, STX8, STYK1, SYNM, TCF7, TCF7L2, TFPI, TGM2, TLR2, TLR3, TNFRSF8, TNFRSF9, TNFSF11, TNFSF13B, TRADD, TRIB2, TSC22D3, TWIST1, USP18, XDH, ZBTB16, ZNF528
Column: JEM_20211118_TableS2.xlsx-RNAseq-Fig_S2d-RNAseq-Cell_viability

Genes (84): ACTN1, ADGRA2, AIF1, BMP4, CCL22, CCL25, CCL3, CCL4, CCR1, CCR2, CCR6, CCR7, CCR8, CD38, CH25H, CSF3R, CST3, CX3CR1, CXCL13, CXCR1, CXCR6, DAPK2, DOCK5, F2R, FBN1, FCER1G, FGF2, FGR, FOXP3, FSCN1, GAB1, GNLY, HAVCR1, HLA-G, HSPB1, IGFBP3, IL12RB1, IL17A, IL18, IL21, IL3, IL4, IL5, IL6R, IL7, ITGA1, ITGA6, ITGB3, JAK2, JAML, KIT, LGALS3, LGMN, LIF, LTBR, MMP14, MTSS1, MUC1, MYH10, MYO1E, NEDD4, NR1H3, NR4A1, NRP2, PARD3, PLEC, PLXNA3, PLXNA4, PTGDR, PTGDR2, PTGS2, RAB13, ROBO1, RPL13A, S100A4, SELP, SERPINH1, SLAMF8, SPHK1, TIAM1, TLR2, TNFRSF8, TNFSF11, VIPR1
Column: JEM_20211118_TableS2.xlsx-RNAseq-Fig_S2d-RNAseq-Homing_of_cells

Genes (101): AICDA, AIM2, ANPEP, APOE, B3GNT5, BANK1, BCL11B, BCL6B, C1QTNF6, CALCRL, CCL25, CCL4, CCR1, CCR2, CCR6, CCR7, CD180, CD38, CD86, CDKN2B, CIITA, CX3CR1, CXCL13, DLL1, E2F2, ESR1, FCER1G, FOXP3, GCNT2, GNLY, GRAP2, HLA-A, HLA-G, HVCN1, ID3, IGFBP3, IL17A, IL17F, IL17RB, IL18, IL21, IL3, IL36A, IL4, IL5, IL5RA, IL6R, IL7, IL9, IRAK1, IRAK3, IRF8, ITGA6, ITGAD, ITGB3, ITGB8, JAG1, JCHAIN, KIT, KLF2, KLF3, LGALS3, LGMN, LIF, LILRB1, LTB, LTBR, LY9, MGAT5B, MPZ, MUC1, NHEJ1, NR1H3, NR3C2, NR4A1, NTRK1, P2RX7, PAWR, PTGDR, PTGDR2, PTGER3, PTGIR, RIGI, RIPK2, RORC, SCARF1, SELP, SOX4, SPHK1, STING1, TCF4, THRA, TIGIT, TLR2, TLR3, TNFRSF21, TNFRSF8, TNFRSF9, TNFSF11, TNFSF13B, TRIB2
Column: JEM_20211118_TableS2.xlsx-RNAseq-Fig_S2d-RNAseq-Quantity_of_lymphocytes

Genes (104): ADORA2B, BCL11B, BMP4, CADM1, CBX2, CCL3, CCR2, CCR6, CCR7, CD38, CD46, CD86, CDKN2B, CIITA, CLCF1, CREB3L3, CSF3R, CST3, CXCR1, DLL1, E2F2, ELK1, EMP1, ERN1, ESR1, F2R, F5, FCER1G, FGF2, FOXP3, GNLY, GPS2, GRAP2, HCAR1, HDAC9, HLA-A, HLA-DOA, HLA-G, ID3, IFNGR2, IGFBP3, IKZF2, IL12RB1, IL17A, IL18, IL21, IL3, IL4, IL4I1, IL5, IL5RA, IL6R, IL7, IL9, IRAK1, IRAK3, IRF7, IRF8, IRS1, ITGB3, ITGB8, JAG1, JAK2, KIT, KLF2, KLF3, KLRD1, LGALS3, LIF, LILRB1, LTB, LTBR, LY9, MMP14, MSC, NHEJ1, NR4A1, NR4A2, NTRK1, P2RX7, POFUT1, PTGS2, RIGI, RIPK2, RORC, RSAD2, SELP, SLAMF8, SNAI1, SOX4, SP3, TCF4, TCF7, THRA, TLR2, TLR3, TLR7, TNFRSF8, TNFRSF9, TNFSF11, TNFSF13B, TWIST1, USP18, ZBTB16
Column: JEM_20211118_TableS2.xlsx-RNAseq-Fig_S2d-RNAseq-Leukopoiesis

Genes (74): AIM2, ANPEP, APOE, BCL11B, BCL6B, CCL25, CCL4, CCR1, CCR2, CCR6, CCR7, CD38, CD86, CIITA, DLL1, E2F2, ESR1, FCER1G, FOXP3, GNLY, GRAP2, HLA-A, HLA-G, ID3, IL17A, IL17F, IL17RB, IL18, IL21, IL4, IL5, IL5RA, IL6R, IL7, IL9, IRAK1, IRAK3, IRF8, ITGA6, ITGAD, ITGB8, JAG1, KIT, LIF, LTB, LTBR, LY9, MPZ, MUC1, NHEJ1, NR1H3, NR3C2, NR4A1, P2RX7, PTGDR, PTGDR2, PTGER3, PTGIR, RIGI, RORC, SCARF1, SELP, SPHK1, STING1, TCF4, THRA, TIGIT, TLR2, TLR3, TNFRSF21, TNFRSF8, TNFRSF9, TNFSF13B, TRIB2
Column: JEM_20211118_TableS2.xlsx-RNAseq-Fig_S2d-RNAseq-Quantity_of_T_lymphocytes

Genes (90): ADRB2, AIF1, APOE, B3GNT5, BANK1, BCL6B, BMP4, CBX2, CCL22, CCL25, CCL4, CCR2, CCR6, CCR7, CD180, CD24, CD300A, CD38, CD46, CD86, CDKN2B, CIITA, CLC, CLCF1, DLG5, E2F2, ESR1, FCER1G, FOXP3, GRAP2, HAVCR1, HES1, HLA-DMB, HLA-DPA1, HLA-DPB1, HLA-G, ID3, IGFBP2, IKZF2, IL12RB1, IL17A, IL17F, IL18, IL21, IL3, IL4, IL4I1, IL5, IL5RA, IL6R, IL7, IL9, IRF8, ITGAD, ITGB3, JAG1, KIT, KLF2, KLF3, KLRD1, LGALS3, LILRB1, LTB, LTBR, LY9, MYDGF, NR4A1, P2RX7, PAWR, PTGS2, RIPK2, RORC, SAC3D1, SP3, STING1, TCF7, THY1, TIGIT, TLR2, TLR3, TLR7, TMIGD2, TNFRSF21, TNFRSF9, TNFSF11, TNFSF13B, TRADD, TSC22D3, ULBP1, ZBTB16
Column: JEM_20211118_TableS2.xlsx-RNAseq-Fig_S2d-RNAseq-proliferation_of_lymphocytes

Genes (103): ACE, ADORA2B, AGRN, AICDA, APOE, BANK1, BCL11B, BMP2K, CADM1, CCL22, CCL3, CCL4, CCR2, CCR7, CD180, CD200, CD300A, CD38, CD46, CD86, CD93, CFH, CLC, CST3, CTSL, CX3CR1, DLL1, F5, FCER1G, FOXP3, GNLY, HAVCR1, HDAC9, HLA-A, HLA-DMB, HLA-DOA, HLA-DPA1, HLA-DPB1, HLA-DRA, HLA-G, ICA1, IL12RB1, IL17A, IL17F, IL18, IL18RAP, IL21, IL3, IL4, IL5, IL5RA, IL6R, IL7, IL9, IRAK1, IRAK3, IRF8, ITGA1, ITGAD, JAK2, JPH4, KIT, KLF2, KLRC2, KLRD1, LAX1, LGALS3, LGALS3BP, LILRB1, LTB, LTBR, MPZ, NCF1, NCR2, NR1H3, NR4A1, NR4A2, P2RX7, PILRB, PROS1, PTGDR, PTGDR2, PTGER2, PTGER3, PTGS2, RIGI, RIPK2, SELP, SNCA, STING1, TGM2, THY1, TIGIT, TLR2, TLR3, TLR7, TNFRSF21, TNFRSF9, TNFSF11, TNFSF13B, ULBP1, USP18, VIPR1
Column: JEM_20211118_TableS2.xlsx-RNAseq-Fig_S2d-RNAseq-Activation_of_leukocytes

Genes (77): ADORA2B, AFF2, ANPEP, ANXA3, APOE, BIN1, CCL22, CCL3, CCR2, CCR6, CCR7, CD180, CD200, CD38, CD86, CD93, CFH, CH25H, CSF3R, CST3, CYP1B1, CYP2S1, DOCK1, ERN1, F2R, FBP1, FCER1G, FGR, FSTL1, GZMH, HAVCR1, HSPB1, IL12RB1, IL17A, IL17F, IL18, IL21, IL3, IL4, IL5, IL6R, IL7, IL9, IRAK1, IRF7, IRF8, ITGB3, KLF2, LGALS3, LILRB1, MEX3B, MUC1, NCF1, NCR2, NR4A2, OSBP2, P2RX7, PLEK, PROS1, PTGER2, RIGI, SCARF1, SIRPB1, SNCA, SPHK1, SPRED2, TGM2, TIGIT, TLR2, TLR3, TLR7, TNFRSF9, TNFSF11, TRIM47, TRIM5, TRIM6, WASF1
Column: JEM_20211118_TableS2.xlsx-RNAseq-Fig_S2d-RNAseq-Immune_response_of_cells

Genes (16): APOE, CCR1, CD86, IER3, IL17A, IL21, IL4, IL9, KLF2, LAYN, LTBR, NR3C2, P2RX7, TNFRSF21, TNFRSF9, TWIST1
Column: JEM_20211118_TableS2.xlsx-RNAseq-Fig_S2d-RNAseq-Accumulation_of_T_cell_lymphocytes

Genes (20): ADORA2B, ADRB2, ANXA3, CCR1, CX3CR1, DNAAF19, FOXP3, FSTL1, GSTM1, HLA-G, IL18, IL4, IL5RA, IRAK3, KIT, PTGDR, PTGDR2, PTGER3, TLR2, TRIO
Column: JEM_20211118_TableS2.xlsx-RNAseq-Fig_S2d-RNAseq-Inflammation_of_airway

Genes (53): AKAP13, ARHGEF3, ATM, BCL2, BRD7, CDC42, CXCR4, CYTH1, DOT1L, ETS1, FGR, FOS, GNA13, HACE1, IGF2BP3, INPP5D, JAK1, KDM2B, KRAS, KSR1, LRIG1, MAP2K1, MAP2K3, MAP3K14, MAPK14, MDM2, MYB, NBN, NFATC1, NFATC2, NFKBIA, PBX1, PECAM1, PIK3CD, PTK2, PTPN2, PTPRJ, RALGDS, RAPGEF1, RASGRF2, RHOG, RUNX1, RUVBL1, SMAD7, SMARCA2, STAT3, TIAM1, TNFRSF8, TSC22D3, ULK2, WNT7A, YAP1, ZBTB16
Column: JEM_20211118_TableS2.xlsx-CHIPseq_Fig_S3d-CHIPseq-Cell_transformation

Genes (60): ANXA1, ARRB1, ATM, BCL11B, BCL2, CBLB, CCL3, CD226, CD247, CD5, CD6, CREBBP, CRTAM, CXCR4, DCK, DNTT, EGR2, ETS1, FOXP1, GFI1, HIVEP2, IGF2R, IKZF1, IL12RB2, IL4R, JAK1, KLRD1, LAMA3, LEF1, MAD1L1, MAP2K1, MAP3K14, MAPK14, MBP, MYB, MYSM1, NBN, NFATC1, NFATC2, NFKBIA, PAG1, PDP2, PIK3CD, PRKCA, PRKCH, PRKCQ, PTPN2, PTPRC, RPTOR, RUNX1, SATB1, SMAD7, STAT3, STAT5B, TGFBR1, TNFRSF8, TRA, ZBTB16, ZFP36L1, ZFPM1
Column: JEM_20211118_TableS2.xlsx-CHIPseq_Fig_S3d-CHIPseq-T_cell_development

Genes (47): ANXA1, ARRB1, ATM, BCL11B, BCL2, CBLB, CCL3, CD226, CD247, CD6, CRTAM, CXCR4, DCK, EGR2, ETS1, GFI1, HIVEP2, IGF2R, IKZF1, IL12RB2, IL4R, JAK1, KLRD1, LEF1, MAP2K1, MAP3K14, MAPK14, MBP, MYB, NFATC1, NFATC2, PDP2, PIK3CD, PRKCA, PRKCQ, PTPN2, PTPRC, RUNX1, SATB1, SMAD7, STAT3, STAT5B, TGFBR1, TNFRSF8, TRA, ZBTB16, ZFP36L1
Column: JEM_20211118_TableS2.xlsx-CHIPseq_Fig_S3d-CHIPseq-Differentiation_of_T_lymphocytes

Genes (68): ANXA1, ARRB1, ATM, BCL11B, BCL2, CBLB, CCL3, CD226, CD247, CD5, CD6, CREBBP, CRTAM, CXCR4, DCK, DGKZ, DNTT, DOCK10, EGR2, ETS1, FOXP1, GFI1, HECTD1, HIVEP2, IGF2R, IKZF1, IL12RB2, IL4R, INPP5D, JAK1, KAT7, KLRD1, KRAS, LAMA3, LEF1, MAD1L1, MAP2K1, MAP3K14, MAPK14, MBP, MYB, MYSM1, NBN, NFATC1, NFATC2, NFKBIA, PAG1, PDP2, PIK3CD, PKN1, PRKCA, PRKCH, PRKCQ, PTPN2, PTPRC, RPTOR, RUNX1, SATB1, SLAMF1, SMAD7, STAT3, STAT5B, TGFBR1, TNFRSF8, TRA, ZBTB16, ZFP36L1, ZFPM1
Column: JEM_20211118_TableS2.xlsx-CHIPseq_Fig_S3d-CHIPseq-Lymphocyte_homeostasis

Genes (85): ANXA1, ARID5B, ARRB1, ATM, BACH2, BCL11B, BCL2, CBLB, CCL3, CD226, CD247, CD44, CD5, CD6, CMTM7, CREBBP, CRTAM, CXCR4, DCK, DGKZ, DNTT, EGR2, ERN1, ETS1, FOS, FOXP1, GFI1, GZMB, HDAC4, HECTD1, HIVEP2, IGF2R, IKZF1, IKZF3, IL12RB2, IL4R, INF2, INPP5D, ITGAM, JAK1, KAT7, KLRD1, KRAS, LAMA3, LEF1, MAD1L1, MAP2K1, MAP3K14, MAPK14, MBP, MDM2, MSN, MYB, MYSM1, NBN, NFATC1, NFATC2, NFKBIA, PAG1, PDP2, PIK3CD, PLCL2, PLEKHA2, PRF1, PRKCA, PRKCH, PRKCQ, PTPN2, PTPRC, PTPRJ, RPTOR, RUNX1, SATB1, SLAMF1, SMAD7, STAT3, STAT5B, TGFBR1, TLE4, TNFRSF8, TP53BP1, TRA, ZBTB16, ZFP36L1, ZFPM1
Column: JEM_20211118_TableS2.xlsx-CHIPseq_Fig_S3d-CHIPseq-Lymphopoiesis

Genes (49): ALOX5, ANXA1, ARHGEF7, BCL2, CCL3, CCL3L3, CD44, CD9, CDC42, CDCP1, CXCR4, DAPK2, DOCK5, DPEP1, DPP4, ENPP2, FGR, GNA13, IL16, IL4R, INPP5D, ITGAE, ITGAM, JAK1, LITAF, LYST, MAPK14, NEDD9, PDE4B, PDE4D, PIK3CD, PLA2G6, PLAUR, PRKCA, PRKCB, PTK2B, PTPRJ, RIPOR2, RUNX1, S100B, SLAMF1, STAP1, STAT3, TIAM1, TNFSF14, TRA, TREML2, TXN, YARS1
Column: JEM_20211118_TableS2.xlsx-CHIPseq_Fig_S3d-CHIPseq-Homing_of_Leukocytes

Genes (80): ADK, AKAP13, ANXA1, ATM, BACH2, BCL2, BTLA, CBLB, CD226, CD247, CD44, CD48, CD5, CD6, CDC42, CRTAM, CUL1, CXCR4, CYTIP, DCK, DNM2, DPP4, EGR2, EHD1, ETS1, FOS, GFI1, HRH2, IKZF1, IKZF3, IL12RB2, IL4R, INPP5D, INSR, IRS2, ITGAM, KLRD1, KRAS, KSR1, LAIR1, MAD1L1, MAP3K14, MAPK14, MBP, MGAT5, MSN, MYB, NFATC2, NFKBIA, PAG1, PDE4D, PECAM1, PIEZO1, PIK3CD, PLAUR, PRF1, PRKCA, PRKCH, PRKCQ, PTK2B, PTPN2, PTPRC, PTPRJ, RASGRF2, RIPOR2, RPTOR, RUNX1, S100B, SATB1, SLAMF1, STAT3, STAT5B, TGFBR1, TNFSF14, TRA, TSC22D3, TXNIP, UBASH3B, ZBTB16, ZC3H12D
Column: JEM_20211118_TableS2.xlsx-CHIPseq_Fig_S3d-CHIPseq-Cell_proliferation_of_T_lymphocytes

Genes (178): ACSL6, ADAM19, ALOX5, ANK2, ANXA1, ARHGAP26, ARHGEF3, ARID1B, ARID5B, ARL6IP5, ATF6, ATF7IP, ATM, ATP2B2, ATXN1, BACH2, BCL11B, BCL2, BCOR, CBLB, CBX4, CCL3, CD247, CD44, CD48, CD5, CDC42EP3, CDH4, CELF2, CEP41, CMIP, CMYA5, CNTRL, CREBBP, CUBN, CUL1, CXCR4, DCK, DENND6A, DGKZ, DNAH6, DNAH7, DNM2, DNM3, DNTT, DPP4, DTNB, DYRK1A, EGR2, ENPP2, ERC1, ETS1, FAT2, FBXO11, FBXO25, FGR, FHIT, FOS, FOXP1, FRMD4B, GFI1, GNA13, GRIP1, GZMB, HACE1, HDAC4, HECTD1, HIVEP1, HK2, IGH, IKZF1, IKZF3, IL16, IL4R, IMMP2L, INO80, IQGAP1, IRS2, ITGAE, ITGAM, ITPR1, JAK1, JMJD1C, KAT6A, KAT7, KAZN, KDM2B, KDM4B, KRAS, KSR1, LAMA3, LEF1, LPIN1, LRIG1, LZTS1, MAD1L1, MAL, MAML2, MAP2K1, MAP2K3, MAP3K14, MAP4K4, MDM2, MED12L, MEF2A, MGAT4A, MUC4, MX1, MYB, MYLIP, MYOF, NBN, NEDD4L, NFATC1, NFE2L3, NFKBIA, NT5C3A, NUAK2, PAG1, PDE3B, PDE4B, PDE4D, PDE8A, PECAM1, PIK3CD, PLEKHG3, PPTC7, PRDM2, PRF1, PRKCA, PRKCB, PRKCQ, PTK2B, PTPN2, PTPRC, RANBP3, RAPGEF1, RPTOR, RUNX1, SATB1, SDK2, SETD2, SFXN1, SHROOM2, SIPA1L1, SLAMF7, SLC25A24, SLC9A1, SMARCA2, SP110, SP140, SPTBN1, SRPK2, ST8SIA6, STAT3, STAT5B, STK17A, TAF1, TBL1XR1, TIAM1, TJP1, TNFRSF10D, TNFRSF8, TNIK, TP53BP1, TPST2, TRA, TRERF1, USP10, USP22, VPS13D, WWC3, YAE1, YLPM1, ZBTB16, ZNF331, ZNF484, ZNF609
Column: JEM_20211118_TableS2.xlsx-CHIPseq_Fig_S3d-CHIPseq-Hematologic_Cancer_of_cells

Genes (41): ARRB1, ATM, BCL11B, BCL2, CCL3, CD226, CD247, CD44, CD5, CD6, CD9, CDC42, CXCR4, DCK, ETS1, FOS, GFI1, GZMB, INSR, KRAS, MAP2K1, MAP2K3, MDM2, NFATC1, NFKBIA, PDIA3, PECAM1, PIK3CD, PPP2R2B, PRF1, PRKCA, PRKCQ, PTK2B, PTPRC, RUNX1, SATB1, STAT3, STAT5B, TLE4, TSC22D3, ZBTB16
Column: JEM_20211118_TableS2.xlsx-CHIPseq_Fig_S3d-CHIPseq-Apoptosis_of_T_lymphocytes

Genes (49): ANXA1, BACH2, BCL11B, BCL2, BTLA, CBLB, CCL3, CD226, CD247, CD44, CD48, CD6, CRTAM, CYRIB, DPP4, EGR2, ETS1, FOS, GFI1, HRH2, IGF2R, IL12RB2, ITGAM, KLRD1, KSR1, MAPK14, MBP, MGAT5, NFATC2, NFKBIA, NLRP3, PAG1, PBX1, PECAM1, PIK3CD, PRF1, PRKCQ, PTPRC, PTPRJ, RUNX1, SATB1, SIRPG, SLAMF1, STAT3, STAT5B, TNFSF14, TRA, TREML2, YAP1
Column: JEM_20211118_TableS2.xlsx-CHIPseq_Fig_S3d-CHIPseq-Activation_of_T_lymphocytes

Paper: PMC8548914 (part 2 of 2)
